Gene lists read by software from the paper's tables and supplementary files (Rummagene). Names were converted to human gene symbols, whatever the organism studied; row order is not kept.

Genes (403): ACTL6B, AFF1, AFF4, AIRE, AKAP1, ARID4A, ARID4B, ASH1L, ASH2L, ASXL1, ASXL2, ASXL3, ATAD2, ATAD2B, ATAT1, ATM, ATR, ATRX, AURKB, BAZ1A, BAZ1B, BAZ2A, BAZ2B, BMI1, BOP1, BPTF, BRD1, BRD10, BRD2, BRD3, BRD4, BRD7, BRD8, BRD9, BRDT, BRPF1, BRPF3, BRWD1, BRWD3, CARM1, CBX1, CBX2, CBX3, CBX4, CBX5, CBX6, CBX7, CBX8, CDY1, CDY2A, CDYL, CDYL2, CECR2, CHAF1A, CHAF1B, CHD1, CHD1L, CHD2, CHD3, CHD4, CHD5, CHD6, CHD7, CHD8, CHD9, CLOCK, CREBBP, CSTL1, CXXC1, DIDO1, DMAP1, DNMT1, DNMT3A, DNMT3B, DNMT3L, DOT1L, DPF1, DPF2, DPF3, DPY30, EED, EHMT1, EHMT2, ELP3, ELP4, EP300, EP400, EPC1, EPC2, ERCC5, EZH1, EZH2, FBXL19, FBXO17, FBXO44, FBXW9, FKBP1A, FKBP2, FKBP5, FMR1, FXR2, G2E3, GADD45A, GADD45B, GLYR1, GTF2B, GTF2F1, GTF2H1, GTF3C4, H2AZ1, HAT1, HCFC1, HDAC1, HDAC10, HDAC11, HDAC2, HDAC3, HDAC4, HDAC5, HDAC6, HDAC7, HDAC8, HDAC9, HDGF, HDGFL1, HDGFL2, HDGFL3, HELLS, HIF1AN, HIRA, HLTF, HR, HSPBAP1, ING1, ING2, ING3, ING4, ING5, INO80, INTS12, IWS1, JADE1, JADE2, JADE3, JARID2, JMJD1C, JMJD4, JMJD6, JMJD7-PLA2G4B, JMJD8, KANSL1, KAT2A, KAT2B, KAT5, KAT6A, KAT6B, KAT7, KAT8, KDM1A, KDM1B, KDM2A, KDM2B, KDM3A, KDM3B, KDM4A, KDM4B, KDM4C, KDM4D, KDM4E, KDM5A, KDM5B, KDM5C, KDM5D, KDM6A, KDM6B, KDM7A, KDM8, KMT2A, KMT2C, KMT2E, KMT5A, KMT5B, KMT5C, L3MBTL1, L3MBTL2, L3MBTL3, L3MBTL4, LBR, MARCHF5, MBD1, MBD2, MBD3, MBD4, MBD5, MBTD1, MECOM, MECP2, MEN1, MLLT10, MLLT6, MORF4L1, MPHOSPH8, MSH6, MSL3, MTA1, MTA2, MTA3, MTF2, NAP1L1, NAP1L2, NAP1L3, NCOA1, NCOA3, NCOR1, NCOR2, NSD1, NSD2, NSD3, ORC1, PADI1, PADI2, PADI3, PADI4, PADI6, PAF1, PARP1, PARP2, PAXIP1, PBRM1, PCGF1, PCGF2, PCGF5, PCGF6, PCMT1, PHC1, PHC2, PHC3, PHF1, PHF10, PHF11, PHF12, PHF13, PHF14, PHF19, PHF2, PHF20, PHF20L1, PHF21A, PHF21B, PHF23, PHF3, PHF5A, PHF6, PHF7, PHF8, PHIP, PHRF1, POLR2B, PPARGC1A, PRDM1, PRDM10, PRDM11, PRDM12, PRDM13, PRDM14, PRDM15, PRDM16, PRDM2, PRDM4, PRDM5, PRDM6, PRDM7, PRDM8, PRDM9, PRKAA1, PRKAA2, PRKCD, PRMT1, PRMT2, PRMT3, PRMT5, PRMT6, PRMT7, PRMT8, PSIP1, PWWP2B, PYGO1, PYGO2, RAG2, RAI1, RBBP4, RBBP5, RBBP7, RING1, RIOX1, RIOX2, RNF17, RNF2, RNF20, RNF217, RNF40, RPA3, RPH3A, RSF1, SATB1, SCMH1, SCML2, SCML4, SETD1A, SETD1B, SETD2, SETD3, SETD4, SETD5, SETD6, SETD7, SETDB1, SETDB2, SETMAR, SFMBT1, SFMBT2, SGF29, SHPRH, SIN3A, SIN3B, SIRT1, SIRT2, SIRT3, SIRT4, SIRT5, SIRT6, SIRT7, SMARCA1, SMARCA2, SMARCA4, SMARCA5, SMARCC1, SMARCC2, SMARCD1, SMARCD3, SMARCE1, SMN1, SMNDC1, SMYD1, SMYD2, SMYD3, SMYD4, SMYD5, SND1, SP100, SP110, SP140, SP140L, SRCAP, SSRP1, STK31, SUPT16H, SUV39H1, SUV39H2, SUZ12, TAF1, TAF1L, TAF3, TCEA1, TCF19, TCF20, TDG, TDRD1, TDRD10, TDRD12, TDRD3, TDRD5, TDRD6, TDRD7, TDRD9, TDRKH, TET1, TET2, TET3, TP53BP1, TRIM24, TRIM28, TRIM33, TRIM66, UBE2A, UBE2B, UBE2E1, UBE2I, UBR7, UHRF1, UHRF2, USP17L5, USP22, USP27X, USP51, UTY, WDR5, WDR82, ZCWPW1, ZCWPW2, ZGPAT, ZMYND11, ZMYND8
Column: mmc2.xlsx-ST1A-Supplemental_Table_ST1A_Genes_included_in_pooled_shRNA_screen_Related_to_Figure_1_and_Figure_S1
Caption: See also Figure S1 and **Table S1**  Table S1. Epigenetic shRNA and Drug Screens in DIPG Cells, Related to Figures 1 and S1Spreadsheet providing top hits from the epigenetic shRNA and drugs screens in DIPG cells

Genes (44): ACTL6B, AFF4, ASXL3, BAZ1A, BMI1, BPTF, BRWD3, CDY1, CDY2A, CHD7, DNMT3B, DPY30, HDAC2, HDAC6, HLTF, IWS1, JMJD1C, KAT2B, KAT6B, KMT5C, MBD4, MSL3, MTA1, MTA3, NCOR1, PAF1, PBRM1, PCGF2, PHF6, PHF8, PRDM16, PRDM2, PRDM6, PRMT5, RPH3A, SCML2, SETD1A, SGF29, SIN3B, SMARCA1, SMARCD3, SP140, UBE2A, USP27X
Column: mmc2.xlsx-ST1B-Unnamed_1

Genes (41): BAZ2A, BRD1, CHAF1B, CHD1, CHD4, ELP4, FBXO17, H2AZ1, HDAC1, HDAC2, HDAC5, HDAC6, HDAC7, HDAC8, HDGFL1, ING5, KAT7, KDM1B, KDM2A, KDM4B, KDM5C, L3MBTL2, MBD2, MBD4, MLLT10, MTA1, PHC2, PHF7, PHIP, PRDM4, PRMT6, RBBP4, SATB1, SMARCA1, SP100, SP140, TAF3, TDRD5, UBE2B, UBR7, USP22
Column: mmc2.xlsx-ST1C-Unnamed_1

Genes (78): AFF1, AFF4, ARID4B, ATAD2, ATAD2B, ATRX, BAZ1A, BMI1, BOP1, BRD4, BRWD3, CBX3, CBX4, CHD1L, CHD4, CHD7, DNMT3A, DNMT3B, EHMT1, EHMT2, ELP4, FBXW9, GTF2B, HCFC1, HDAC1, HDAC6, HDAC9, HIRA, HLTF, ING2, ING4, IWS1, JMJD1C, JMJD6, KAT2A, KAT8, KDM1A, KMT2C, KMT2E, KMT5C, L3MBTL1, L3MBTL2, L3MBTL3, MSL3, MTA1, NAP1L3, NCOA3, NSD3, PADI4, PAXIP1, PBRM1, PCGF2, PHC2, PHF13, PHF2, PHIP, PRDM13, PRDM15, PRDM16, PRDM2, PRDM6, PRKCD, PRMT5, RBBP4, RIOX1, RNF40, SCML2, SETD3, SETDB1, SETMAR, SMARCA2, SMARCE1, SMYD1, SMYD3, SND1, SSRP1, TET2, USP27X
Column: mmc2.xlsx-ST1G-Unnamed_2

Paper: PMC7574900
